Paper: PMC6369874
Gene lists read by software from the paper's tables and supplementary files (Rummagene). Names were converted to human gene symbols, whatever the organism studied; row order is not kept.

Column: ansu-269-479.nxml--Gene_Name
Caption: specified by metrics in Illumina GenomeStudio. Differential methylation analysis at the probe level (Table **1**)  Top 20 Array-identified CpG Sites With Methylation Variation Between Nondysplastic Samples Which Progress to EADC Versus Those Which Remain StaticOR3A4FGFR2NMUR2HDAC4LMF1NMUR1SNORD116-22ZNF511RBP3TRIB3ZAP70SNORD115-14IGFN1ZFP2ATP8B1CUX2TMEM151B
Genes (14): ATP8B1, CUX2, TRIB3, NMUR1, IGFN1, ZAP70, FGFR2, ZFP2, HDAC4, TMEM151B, RBP3, NMUR2, LMF1, ZNF511
